Source: Rummagene, which extracts columns of genes from supplementary tables. Genes are given as human symbols even where the study used another organism, and not in the table's order.

Genes (6): GNAQ, PLA2G4A, FOXM1, CENPW, LYPLA1, ENTPD3
Column: Image1.pdf-3-Gene

Paper: PMC12515496
